Source: Rummagene, which extracts columns of genes from supplementary tables. Genes are given as human symbols even where the study used another organism, and not in the table's order.

Genes (8): C2, C9, C5, C7, C3, C4A, C6, C12orf57
Column: bmjopen-14-12.nxml-Table_1-Code

Paper: PMC11667319
